Paper: PMC6906405
Source: Rummagene, which extracts columns of genes from supplementary tables. Genes are given as human symbols even where the study used another organism, and not in the table's order.

Column: 41598_2019_Article_55479.nxml--Gene_Symbol
Caption: results. Sanger sequencing of samples in the discovery dataset confirmed that variants rs113574896 and chr10_105048**2**  Single variants in the discovery and replication datasetsGENEUBXN11GBATTNIKBKBMIR7705/PABPC1INAKARS/TERF2IP
Genes (18): ATP13A2, CHCHD2, DNAJC13, DNAJC6, EIF4G1, FBXO7, GBA1, GIGYF2, HTRA2, LRRK2, MAPT, MT-ND1, MT-ND3, MT-ND5, NDUFAF2, NDUFAF5, NDUFS4, NDUFS7

Column: 41598_2019_Article_55479.nxml--Gene_Symbol_1
Genes (18): NDUFV1, PARK7, PDE8B, PINK1, PLA2G6, POLG, PRKAG2, PRKN, SNCA, SNCAIP, SQSTM1, SYNJ1, TMEM175, TMEM230, UCHL1, VCP, VPS13C, VPS35

Column: 41598_2019_Article_55479.nxml--Discovery_Set
Genes (5): GBA1, IKBKB, INA, TTN, UBXN11
